Paper: PMC12292669
Source: Rummagene, which extracts columns of genes from supplementary tables. Genes are given as human symbols even where the study used another organism, and not in the table's order.

Column: biomedicines-13-01631.nxml-Table_1-Targets
Genes (10): LDHB, ABCA8, FDFT1, SQLE, DHCR24, SIRT1, ENPP2, INSIG1, LDLR, GRAMD1B
